Paper: PMC11234719
Source: Rummagene, which extracts columns of genes from supplementary tables. Genes are given as human symbols even where the study used another organism, and not in the table's order.

Column: 12872_2024_Article_3989.nxml-Table_1-Genes_symbol
Genes (5): PFKL, G6PD, PKM, ALDOA, HK2
